Paper: PMC2430233
Source: Rummagene, which extracts columns of genes from supplementary tables. Genes are given as human symbols even where the study used another organism, and not in the table's order.

Column: ehp0116-000769.nxml--Gene
Caption: All primer pairs were designed to cross at least one intron (**Table 2**)  Primers used in real-time RT-PCR to validate microarray dataSERPINB2IL8ADAM8IL13RA2EDN1IL24PTGS2TNF
Genes (8): ADAM8 CXCL8 EDN1 IL13RA2 IL24 PTGS2 SERPINB2 TNF
